Source: Rummagene, which extracts columns of genes from supplementary tables. Genes are given as human symbols even where the study used another organism, and not in the table's order.

Genes (437): ABCA5 ABCA9 ABCB6 ABHD12B ABHD18 ABHD2 ACADL ACTR1A ADAMTS20 ADD3 ADGRE5 ADGRL2 AKAP9 ALCAM ALG6 ALMS1 AMMECR1 ANKRD12 ANKRD37 ANKRD50 ANXA4 ANXA6 AP1S2 ARGLU1 ARL4A ARRDC3 ASPM ASPN ATP5MC1 ATP8A1 B4GALT6 BANF1 BANK1 BCL2L11 BLOC1S5 BMF BMP4 BRCA2 BRMS1L BSDC1 BTBD3 BYSL C10orf90 C11orf24 C14orf39 C9orf85 CA1 CA8 CALML6 CAMK2D CAMTA1 CAV2 CCDC126 CCDC9B CCNE2 CCSER2 CD109 CD164 CDA CDC45 CDH10 CDH17 CDH7 CDK19 CDKN1B CDKN2C CDR2 CEMIP CEP162 CFAP210 CFAP69 CFTR CHD9 CMTR1 CNOT6 COX14 CPNE7 CREB3L2 CRYAB CRYBA4 CSRP1 CST6 CUEDC2 CUL4B DAGLB DCHS2 DCT DCTN2 DCUN1D4 DCX DENND2B DENND5B DGKG DHRS7B DHTKD1 DIPK2A DKK2 DNAJC22 DPY19L1 DPY19L3 DPY19L4 DSTYK DUSP1 DUSP5 DYNLT3 E2F7 EBF1 EGLN1 EIF5A2 ELK3 ELMOD2 ELP6 EPAS1 EPHA7 EPHX4 ERGIC3 ERN1 ETAA1 EVI5 EYA1 EYA4 FAM111B FAM120A FAM169A FAM184B FAM217B FGF1 FGF10 FGFR1 FGG FHIP1A FHL1 FITM2 FMR1 FOXN2 FOXP2 FPGT GABPA GATAD1 GBF1 GEN1 GFI1 GMFB GPR137C GPR160 GPR87 GPRC5A GRIPAP1 GRK6 GTF2A1 HEG1 HGF HK2 HLF HMGN2 HOXA13 HSBP1 HSPA8 HYOU1 ICA1L ICAM1 IL31RA IL6R IMPACT IMPDH2 INSIG1 IQUB IRAK1BP1 ITGA8 JADE1 KCNK1 KCNMB3 KDM1B KDR KLF11 KLF7 KLHL11 KLHL8 KRT25 LAMC2 LAPTM5 LGALS3 LGMN LHFPL4 LIF LIMK2 LIMS2 LRAT LRRN3 MADD MAN1A1 MANEA MAP3K21 MARCHF3 MCAM MEIS1 MEX3B MICU3 MIMS2 MMD MMS22L MPLKIP MPP7 MRPL14 MRPS18B MT-ATP8 MT-ND2 MT-ND4 MT-ND4L MT-ND5 MTERF1 MXI1 MXRA5 MYBL1 MYL9 N4BP2 NDUFA13 NDUFB9 NEDD9 NICN1 NIPAL1 NLGN1 NLK NLN NMNAT2 NOB1 NOC2L NOP2 NOP9 NPRL2 NQO2 NTN4 NWD1 OAS1 OAS2 ODF2L OMD OSGIN2 OVGP1 OXR1 PCDH17 PCDHAC2 PDE4D PDE7A PDGFRA PDK4 PDLIM1 PDP1 PDZRN4 PEG10 PES1 PFDN6 PHLDB2 PHTF2 PIP4P2 PIWIL2 PKD2 PKIB PLA2G15 PLAU PLCH1 PLCXD2 PLEKHA2 PLEKHH2 PLPP3 PNRC1 PODXL POLR3D POSTN PPFIBP2 PPP1R2 PPP1R3C PPP2R5A PPP3CA PPRC1 PRDM1 PRKRIP1 PRMT7 PRNP PROM2 PRRX1 PSMB4 PTGER2 PTGER4 PTGS2 PTK7 PXN RAB10 RAB11FIP1 RAB39A RABEP1 RALB RAP2C RASGRF2 RASL11A RASSF5 RBM47 RBP4 RCAN1 RDH10 RDH12 RFX7 RFXAP RGS4 RIMOC1 RMND5B RNF139 RNF38 RPL13A RPL15 RPL27 RPL35 RPL7A RPS14 RPS17 RPS27 RPS7 RPS8 RPSA RPUSD4 RRP12 RRP7A RUBCN S100A4 S100A6 SAMD8 SAMTOR SAT1 SCAF11 SCN1A SEC13 SELENOS SELL SELP SEMA6A SEMA6D SEPTIN7 SGPP1 SHISA2 SIX4 SLC17A8 SLC22A4 SLC25A36 SLC26A6 SLC30A1 SLC38A2 SLC38A6 SLC39A7 SLC39A8 SLC5A6 SLITRK5 SMARCB1 SMIM19 SNRPD2 SOD2 SOX9 SP3 SP4 SPEN SPINT1 SPP1 SRPRA SS18 SSBP2 SSH2 SSR2 SSR4 STARD8 STK10 STK26 STOX1 SUZ12 SYCP2 SYNE2 TADA3 TAGLN TBX18 TCF24 TENT5A TERF1 TEX15 TFAP2A TFIP11 TGFB1I1 TGFB3 THBS1 TIMM17B TMA7 TMBIM1 TMED9 TMEM255A TMEM40 TMEM41B TMSB10 TMUB2 TOE1 TPRKB TRIAP1 TRIM9 TRMT9B TRPM7 TSPAN13 TTC32 TTPA TUBA4A TUBB TWF1 TXNDC16 UBA52 UBE2D1 URI1 USP34 VCL VPS13A VSTM4 WASF1 WASL WDFY3 WDR1 WDR46 WDR54 WIPI1 WNT5A WWC1 XIAP YWHAG YY2 ZBED8L ZBTB6 ZDHHC17 ZDHHC18 ZEB2 ZFP36L2 ZMYM1 ZNF185 ZNF292 ZNF503
Column: 41598_2020_69619_MOESM3_ESM.xlsx-Sheet1-Unnamed_1
Caption: In the negative control siRNA transfected cells, radiotherapy alone resulted in only **2**  Supplementary information 3

Genes (456): A2M ABCC1 ACSL4 ACTN3 ADAM19 ADAMTS1 ADAMTS13 ADAMTS18 ADGRG1 ADGRG3 ADGRL3 ADRB2 AEBP2 ALKBH5 ALOX15B ALOXE3 AMOT AMPD3 ANGPTL4 ANKDD1A ANLN ANO1 ANXA1 AOC2 APH1B APOBR APOL6 ARFIP1 ARHGDIG ARL2BP ARRDC2 ASNSD1 ATIC ATRAID AZIN2 BABAM2 BAP1 BARX2 BIK BMF BNC1 BRME1 C1R C6orf62 CA7 CACNA2D1 CADPS2 CALCOCO1 CASP10 CAV1 CAV2 CBR3 CCDC34 CCDC82 CCDC85C CCL2 CCL24 CCL25 CCR7 CCT2 CD55 CDC42SE1 CDH1 CDH16 CDH17 CDH2 CDK14 CDKN1A CHD9 CHORDC1 CHRM4 CLDN1 CMYA5 CNPPD1 COL12A1 COL14A1 COL5A2 COL7A1 COMMD3 COPG2 COQ5 COQ8A CP CPNE2 CPT1C CRACDL CSF2 CUX2 CYBRD1 CYP26B1 CYP51A1 CYTH3 DCBLD2 DDX47 DGAT2 DGKD DGKG DHX36 DLX3 DMXL2 DNAH5 DNAJC10 DNAJC22 DOC2B DPY19L1 DST DTD1 DUSP1 DUSP2 DUSP4 DUSP7 E2F7 EFEMP1 EGF EGR2 EIF4G2 ELOVL2 EMC7 ENTPD3 EPB41L2 EPHA7 EPN2 EPS8 ERC1 ERN1 ETS2 ETV7 F5 FAM20A FAM3C FAR1 FARP1 FBXO17 FBXO32 FBXO4 FDFT1 FGF1 FH FHDC1 FILIP1 FILIP1L FKBP1B FOS FOSB FRMPD1 FTL FURIN GABARAPL1 GALNT6 GALNT7 GAS7 GATA2 GFRA3 GJB2 GM2A GMNN GNE GNPAT GORASP1 GPC3 GPD2 GPNMB GPR107 GPR146 GPR68 GPRC5C GRIA2 GRPR HAP1 HHIPL1 HIVEP3 HMGCR HMOX1 HNRNPUL1 HOXD10 HPS1 HPSE HSD17B12 HSPA1A HSPA2 HSPA5 HTR2C ICAM4 IDH1 IKZF2 IL2RA IL33R INPP5K INSC INTS9 IRAK4 IRF5 ITGB8 ITK ITM2C KANK1 KCNAB2 KCNF1 KCNH7 KCNJ15 KCNK1 KCNQ5 KIAA0930 KIF3C KIFBP KLF4 KLHL21 KLHL24 KRT15 KRT27 KRT5 KSR1 L3HYPDH LBX1 LGALSL LGSN LMBR1L LMLN LMO2 LOX LRIG3 LRP2 LRRC15 LRRC8B LYVE1 MAP2K3 MAP2K4 MAP3K13 MAPK6 MAT2B MFAP5 MGAT4B MICALL1 MLLT11 MLXIP MMP2 MMP24 MMP9 MORC4 MSC MSI1 MT-CYB MTMR9 MVB12B MXI1 MYCBPAP MYD88 MYO1D NAP1L2 NAV3 NCCRP1 NDRG4 NDUFA8 NDUFAF2 NEDD9 NEURL1 NEURL3 NFKBIA NIPAL3 NKD1 NPM1 NPTX1 NPTX2 NQO1 NR1D1 NRAS NRIP1 NUCLEOLIN NUP62 NWD1 NXPH3 OAF OSR2 OVOL1 OXCT1 P3H1 PADI2 PALM2AKAP2 PANX2 PAPPA PCDH18 PCSK2 PDE3A PDE4B PDGFB PDZD7 PEDS1 PFKFB3 PGF PI15 PI4KB PIK3AP1 PIP4K2B PLA2G4E PLAU PLIN2 PLIN3 PLK2 PLXNB1 PMEL PMP22 PNPLA2 POLR1E POSTN POU2AF1 PPL PPM1N PPP3CB PRIMA1 PRKAG1 PRKCZ PROM1 PROM2 PRRC2C PSD4 PSMB9 PTGFRN PTPRM PTX3 PYGM RAB20 RAB39A RAB8B RARRES2 RASAL2 RASD1 RASL10B RASL11A RBMS2 RBP4 RCAN2 REEP1 RFPL4B RFX3 RGS16 RGS17 RGS4 RHEBL1 RNF125 RO60 ROS1 RPL9 RPS6KA5 RRAD RRAS2 RSL1D1 RSRC1 RTL1 RTN4IP1 RTN4RL1 RUNX3 SAMD11 SASH1 SC5D SCN5A SCN8A SCN9A SEMA3C SEMA3D SEMA7A SEPTIN10 SGK1 SH3RF1 SHMT1 SIPA1L3 SLC11A1 SLC12A7 SLC13A5 SLC17A7 SLC26A8 SLC27A1 SLC2A3 SLC30A3 SLC35E1 SLC35F6 SLC38A12 SLC43A2 SLC6A12 SLC9A1 SLCO4A1 SLCO5A1 SLITRK3 SLITRK5 SMS SNN SNX5 SOAT2 SORBS2 SOS1 SPAG6 SPRY1 SPRYD7 SQLE SQSTM1 SRBD1 SSBP2 STARD10 STC1 STC2 STIM1 STING1 STK17A STK17B STT3A STX2 STXBP4 SULT1C4 SUN2 SUPT3H SYT6 TBC1D1 TBC1D9 TBX21 TCN2 TCP11L1 TDRKH TENM2 TENT5C TEX14 TG TLE3 TMCO4 TMEM108 TMEM38A TMEM39A TMEM86B TMPRSS11F TNFAIP3 TNN TOR1B TP53I11 TRIM29 TRMT1L TSC22D3 TULP4 UBA5 UBALD1 UBE2U UBLCP1 UNC5C UTRN VCAN VLDLR VPS13C VRK3 VSTM2L WIPI2 XKRX YPEL3 ZDHHC9 ZFAND2A ZFHX2 ZFHX3 ZMIZ1 ZNF804B ZSWIM4
Column: 41598_2020_69619_MOESM11_ESM.xlsx-Sheet1-Unnamed_1
Caption: 0.01 and log ratio > 0.5; the 500 most significant genes in Supplementary Table **10**  Supplementary information 11

Genes (456): ABCA4 ABCD2 ABLIM1 ACADL ACP3 ACSL5 ADAM19 ADAM22 ADGRE5 ADGRG2 ADGRV1 AK5 ALPK1 ANK2 ANKRD37 ANKRD6 ANO5 ARFGAP2 ARHGAP1 ARHGDIB ARHGEF6 ARMH4 ARPC5 ASAP2 ATOSA ATP8B2 ATRAID B3GALT5 BMX BNC1 BPIFB4 C1R C1S CA13 CAPN6 CARD6 CARS1 CAV1 CBR3 CCDC192 CCDC39 CCL2 CCNG2 CCPG1 CCR7 CD164 CD274 CD38 CD59 CD96 CDH1 CDH17 CEBPG CFAP69 CHAC1 CHST4 CIART CLASP1 CLIC1 CLRN2 CNOT9 COL12A1 COL1A2 COL5A3 COLEC12 COQ9 COX10 CPEB3 CPNE1 CPNE7 CPSF7 CREB3L1 CREBL2 CREBRF CSF2 CST7 CTBS CTNNBIP1 CTSK CYBRD1 CYP1A1 CYP24A1 CYP26A1 CYP7A1 CYTH3 DAB2 DCDC1 DDIT3 DENND2D DFFA DHODH DHRS9 DNAAF11 DNAJC11 DNAJC12 DNAJC22 DNAJC8 DOCK11 DOCK8 DPF2 DPY19L3 DSP DTX3L DUSP1 DYNC1I1 DYSF DZANK1 ECSCR EEF2 EGF EGLN1 EGR1 EHF EIF2B4 EIF4B EIF5A ELMOD1 ELOVL2 ELP6 EMC7 ENPP5 EPHA7 EPHX4 ERCC3 ERGIC2 ESRP1 ETV7 EXOSC7 EXPH5 F5 FAM111A FAM117B FAM162B FARP1 FBXO3 FBXO32 FBXO33 FDFT1 FGD4 FGF1 FGF9 FGL2 FOLH1 FOS FOSB FREM1 FREM2 FRMD4B FUCA1 FYN G6PC2 GABARAPL1 GALNT3 GBP6 GCNT2 GFAP GFRA3 GM2A GMPPB GPNMB GRAP2 GRHL1 GRHL2 GTPBP4 HAUS8 HEG1 HGF HK2 HNRNPA1 HPSE HRH2 HSPA1A HSPA5 HTR7 HUS1 IFI44 IFIH1 IGF2BP1 IL13RA1 IL15RA IL17RA IL1R1 IL20RA IL2RA IL33R IL7 IL7R ILDR2 ILK IMPDH2 ITGA8 ITGB6 JAG1 JAK1 KCNH7 KCNJ15 KDM6A KIF27 KLHL24 KRT25 KRT27 LARP1 LATS2 LDLR LGALSL LRAT LRIG3 LRP2 LRRC31 LRRC69 LURAP1L LY96 LYVE1 MAB21L3 MAK MANF MAT2B MATN3 MBOAT1 MCTP1 MCU MDM2 METTL1 MITF MLLT3 MMP1 MMP13 MMP3 MMS19 MRPL37 MRPS18B MTUS1 MXI1 MYD88 MYL9 MYO5B NAP1L2 NDUFA8 NDUFB9 NETO2 NIBAN1 NIPAL1 NIPAL2 NLRP14 NMNAT2 NOB1 NOC2L NOP16 NPNT NPTX1 NPY1R NSUN7 NT5E NTAN1 NTN4 NTRK2 NUP210L OAS1 OAS2 OMD OSBPL3 PAK2 PALM2AKAP2 PARP9 PCDH18 PCSK2 PCSK6 PCTP PCYT1B PDCD4 PDE3A PDE4B PDGFRL PDK4 PERP PES1 PGBD1 PHEX PIP4K2B PIR PKIB PLA2G4A PLCG2 PLIN2 PLPPR5 PLS1 PMP22 PMPCA POLR1C POLR2G POLR3D POPDC3 POU2AF1 PPARG PPARGC1A PPIB PPL PPRC1 PREX2 PRKAA2 PRKCH PRLR PRMT1 PRMT7 PROM1 PSMB6 PSMB9 PSME2 PTGFRN PTGR1 PTGS2 PTPRM PTX3 PWWP3B QSOX2 RAB29 RAB34 RASAL2 RASGRF2 RCE1 RELL1 RGS16 RGS2 RGS4 RGS6 RHBDL2 RIGI RNASEL RNF128 RNF146 ROPN1L ROS1 RPL13A RPL15 RPL18 RPL3 RPL35 RPL7A RPS14 RPS17 RPS27 RPS6KA2 RPS6KA5 RPS7 RPS8 RRAGD RRP12 RRP7A SAXO2 SCARB2 SCN2A SCN4B SCRN1 SEC13 SEC14L1 SEL1L3 SEMA7A SERPINB10 SERPINB12 SERPINB5 SESN2 SGK1 SH3D19 SH3GL3 SH3RF1 SHMT1 SLC17A8 SLC1A2 SLC25A19 SLC25A30 SLC26A7 SLC27A6 SLC35E1 SLC39A9 SLC3A2 SLC43A2 SLC46A3 SLC5A6 SLC7A5 SLC8A3 SLC9A1 SLC9A2 SLCO5A1 SLITRK3 SMC6 SNAI1 SOD2 SORBS2 SORL1 SPA17 SPATA6L SPEF2 SPP1 SPRYD3 SPRYD7 ST8SIA5 STBD1 STC1 STEAP2 STK26 STK38 SULT1C4 SURF2 SVEP1 SYTL5 TAGLN TBC1D1 TCP11L1 TDRKH TENM2 TEX14 TGFB3 TGM3 THOC6 TIMM8B TLR3 TLR6 TMED9 TMEM245 TMEM50A TMEM62 TMPRSS11F TMSB10 TMT1A TNFAIP3 TNIP3 TNN TOM1L1 TRANK1 TRAPPC4 TRH TRHR TRIB3 TRPC3 TRPM7 TRUB1 TSPAN13 TUBA1C TUBB TUFM TULP4 TXK UBA52 UBE2U UCHL1 VASH2 VLDLR VRK3 WDR37 WDR74 WIPI2 XK YRDC ZDHHC7 ZDHHC9 ZFAND2A
Column: 41598_2020_69619_MOESM2_ESM.xlsx-Sheet1-Unnamed_1
Caption: sequences targeting HSP70 were tested which resulted in the same knockdown efficiency (Supplementary Fig. **1**)  Supplementary information 2

Genes (458): ABCA4 ABCA7 ABCA8 ABCD2 ABCG2 ABI3BP ABL2 ACAD10 ADAMTS2 ADCY7 ADD2 ADGRA3 ADGRD1 ADGRL1 ADGRV1 AIF1L AIG1 AKAP3 ALDH1A1 ANKRD66 ANTXR1 ANTXR2 APOD AQP1 AQP3 ARHGAP20 ARHGAP31 ARHGEF2 ARHGEF28 ARL4C ARMC2 ARMC3 ARRDC4 ASNS ATF3 ATF4 ATOSA ATP1B2 ATP8B1 AURKB B3GALT5 BCAS3 BGN BMP4 BMX BPIFB4 BRAP C1QTNF6 C1S C5orf46 C6orf132 CA1 CA2 CA9 CACNA1A CACNA1H CAGE1 CALB1 CALCOCO2 CARD10 CARD6 CARS1 CAST CCDC180 CCL17 CCR7 CD36 CD38 CD86 CD96 CDH11 CDH17 CDKN1B CDO1 CEACAM1 CERS4 CFAP300 CFTR CHGA CHRNA5 CLRN2 CNGA1 COL11A1 COL13A1 COL15A1 COL18A1 COL1A1 COL1A2 COL23A1 COL3A1 COL5A1 COL5A2 COL8A1 COL8A2 COLGALT1 CORO2B CREB3L1 CRELD2 CRYAB CRYL1 CTBS CUBN CXCL8 CYP1A1 CYP24A1 CYP7A1 DDIT4 DDX47 DGKH DHDDS DHRS9 DMAC2 DNAI3 DOCK4 DOK5 DPYSL2 DRC2 DUSP1 DUSP4 ECSCR EDEM1 EGFLAM EGR1 EHF ELAPOR2 ELOA ELOVL1 EMP1 EPB41L3 EPHA4 EPHA7 EPHB2 ERMN ERRFI1 ESRRB EVC EVC2 F2RL2 FADS2 FAF2 FAM114A1 FAM20C FAM219A FBLN7 FBXL7 FBXO15 FGF1 FGFBP1 FHL1 FKBP11 FNDC1 FOS FYN G6PC2 GALNT15 GAN GAP43 GAREM1 GASK1B GJB2 GLIS1 GMPPA GOLIM4 GPNMB GPR19 GPR87 GPRC5A GRAP2 GRB14 GREB1 GRHL2 GRIA3 GSTM3 H1-2 H1-4 H2AC4 H2AC6 H2AZ1 H2BC18 HK2 HNF4G HOXA13 HPSE HTR1D HYOU1 IDH1 IFT46 IL1R1 IL1R2 IL33R IL5 IL7R INPP5A INPP5B IQCB1 IQGAP3 IQSEC3 ITGA5 ITGA8 ITIH2 JADE1 JAKMIP1 JAM3 JAML JCAD JRKL KAZALD1 KCNQ5 KDM4B KLHDC8B KLHL5 KRT25 KRT27 LAMC2 LAPTM5 LDLRAP1 LGR4 LIAS LIF LIG3 LINGO1 LMO4 LMX1B LOXL2 LRIG1 LRIG3 LRP8 LRRC31 LY96 LYVE1 MAFF MAGED2 MAMLD1 MANF MAPT MARCHF3 MATN3 MCF2L MID1 MKLN1 MMP1 MMP13 MMP14 MMP3 MMRN1 MRPL33 MTMR2 MTMR4 MTMR7 MTUS1 MX1 MYOM1 NEFM NGFR NHSL1 NIPAL1 NOTUM NPTX2 NPTXR NR2E1 NR4A2 NSUN7 NTN4 NTRK2 NTS NUB1 NUF2 NWD1 OCA2 OCLN ODF2L OGN OMD PALM2AKAP2 PARP3 PCBP3 PCDHAC2 PCK2 PCP4 PDCD4 PDE4B PDE6C PDGFRA PDIA4 PDK4 PGBD5 PHLDB2 PID1 PIEZO1 PIR PIWIL2 PKHD1L1 PKP2 PLA2G7 PLAU PLCH1 PLCL1 PLEKHA2 PLIN2 PLS1 PLXNC1 PLXND1 PMEL PPFIA3 PPP1R15A PROS1 PROX1 PRPH2 PRRX1 PRTFDC1 PRUNE2 PSAT1 PSPH PTBP2 PTGES2 PTGR1 PTGS2 PTMA PTOV1 PTP4A1 PTPRC PTPRF PTX3 PXDNL PYCR1 RAB39A RALGDS RAPGEF4 RASGRF2 RASL10B RBM47 RBPMS RCAN1 RDH10 REEP1 RFPL4B RGS2 RGS4 RIMKLA RND1 ROS1 RPRD1B RPS6KA2 RRAD SALL1 SAMD15 SCEL SCG2 SCN2A SCN2B SCN4B SDC1 SDC3 SDF2L1 SDK1 SELE SELL SELP SEMA3A SEMA4D SEMA6D SERPINB10 SERPINB2 SERPINB5 SERPINF1 SERPINI1 SERTAD4 SESN2 SH3GL3 SHB SIX1 SLC12A6 SLC16A6 SLC17A8 SLC1A2 SLC1A4 SLC1A5 SLC26A6 SLC29A2 SLC39A8 SLC3A2 SLC43A2 SLC5A11 SLC6A17 SLC6A9 SLC7A11 SLC7A2 SLC7A5 SLC9A5 SLC9A9 SLCO4A1 SLCO6A1 SLIT3 SLITRK6 SMG9 SORBS1 SOX30 SPP1 SPP2 SQLE SRGN SRM STING1 SUPT4H1 SURF4 SUSD1 SYCP1 SYT7 SYTL5 TEKT3 TENM2 TEX14 TFAP2A TG TGM2 TGM3 THNSL1 TMED3 TMEM267 TMPRSS11B TMPRSS11E TNFRSF9 TNIP3 TNN TNNT1 TNS4 TRAPPC6A TRH TRIB1 TRIB3 TRIM13 TRMT1L TSHZ3 TSLIG3C TSPAN5 TTC17 TUB TUBA1C TUBB TXN TXNDC5 TXNIP UNC5B UNC5C USP53 VCAM1 VDR VEGFA VGLL2 WDFY2 WWP2 XDH XKR5 XYLT2 YARS1 ZNF618 ZNF697 ZPLD1
Column: 41598_2020_69619_MOESM8_ESM.xlsx-Sheet1-Unnamed_1
Caption: in 638 differentially expressed genes in negative control siRNA transfected cells and 349 in HSP**7**  Supplementary information 8

Genes (444): ABCA4 ABCD2 ABCG1 ABHD2 ABHD3 ABL2 ACADL ACAT2 ACSBG2 ADCY2 ADD3 ADGRA3 ADGRD1 ADGRF5 ADGRG7 ADGRL2 ADGRV1 AEN AGO2 AIG1 AKAP12 AKAP6 ALCAM ALDH1A1 ALDH1L2 ALDH3A1 ALG3 ANKRD66 ANTXR1 APOBR AQP1 AQP3 ARHGAP20 ARHGAP25 ARHGAP44 ARMC3 ASNS ASPM ASPN ATF3 ATP1B2 ATP8A1 B3GALT1 B3GALT5 BCAS1 BCAS3 BMF BPIFB4 C1R CA1 CA13 CA2 CACNA2D1 CAPN6 CBLN3 CCDC180 CCDC73 CCDC9B CCL17 CCL25 CCN1 CCND2 CCNYL1 CCR7 CD36 CD38 CD3G CD70 CDC14B CDH11 CDH17 CDKN1A CDON CEACAM1 CES2 CFAP299 CFAP96 CFTR CHGA CHRDL1 CHRNA5 CILP CKAP2L CKAP4 CLYBL CMYA5 CNBD2 COL4A5 COLEC12 COX14 COX4I2 CP CRYBA4 CRYL1 CSMD3 CTBS CUL4B CYP1A1 CYP1A2 CYP51A1 DDX25 DHTKD1 DKK2 DLGAP1 DNAAF11 DNAH10 DNAJB1 DPH7 DPY19L1 DPYD DPYSL2 DUSP1 DUSP5 DUT DYNC1I1 DYNC2LI1 ECSCR EDEM1 EDN1 EFEMP1 ELAPOR2 ELOVL6 EML6 EMP1 EPB41L3 EPHX4 EPS8 ERICH4 ERLEC1 ERMN ERN1 ERO1A ERRFI1 EVC2 EXT2 F5 FAM114A1 FAM217B FARP1 FBLN7 FBN2 FBXL7 FBXO32 FEZ1 FGL2 FHAD1 FILIP1 FLT3 FNDC1 FNDC9 FOLH1 FOXP2 FRAS1 FSD1 FTL FUCA1 FUT8 G6PC2 GALNT15 GAP43 GASK1B GJB2 GMDS GNPAT GNPTAB GOLIM4 GOLM2 GPLD1 GPR160 GPR19 GPRASP2 GPRC5A GRAP2 GRB14 GRIA2 GRIK2 GRPR GULP1 GXYLT2 H2BC18 HERC6 HIF1A HOXA1 HSD17B12 HSPA4L HSPA5 HTR1D ICAM1 IDH1 IFT25 IFT80 IGFBP7 IGSF10 IL1R2 IL20RB IL33R INPP5K INSC IQGAP2 IQSEC3 ITGB8 ITIH2 ITIH5 ITK ITPR2 JADE1 JAM3 JAML KCNMB1 KERA KLF10 KLHL14 KLHL5 KRT24 KRT25 KRT27 KYAT3 LAMC1 LAPTM5 LBR LIMCH1 LIPC LMBR1L LPAR6 LPCAT2 LRBA LRP8 LRRC4 LYVE1 MAGED2 MAN1A1 MAN2A1 MANBA MAP2K3 MARCHF3 MATN3 MBOAT1 METTL9 MIPOL1 MLEC MLLT11 MME MMP1 MMP13 MMP3 MMP9 MMRN1 MORC4 MPDZ MPHOSPH9 MPP7 MPZL1 MSH4 MSMO1 MTMR7 MX1 MYCBPAP MYO1D MYOM1 MYPN NCEH1 NEFH NEFM NEO1 NIBAN1 NMB NMI NMNAT2 NOB1 NOC2L NOL6 NOP2 NOP9 NPNT NPTX2 NR1H3 NR1H4 NR2E1 NRCAM NRP1 NT5DC1 NUCB2 NWD1 OCA2 OLFM3 OMD OSBPL3 OSBPL6 OSTM1 PALM2AKAP2 PCP4 PDE6C PDGFRA PDGFRL PEG10 PES1 PGM1 PHTF1 PID1 PIP4P2 PIPOX PIWIL2 PLA2G4E PLAU PLCH1 PLEKHA2 PLEKHH2 PLIN2 PMEL PMFBP1 POGLUT3 POU2AF1 PPP1R15A PPP2R2D PPP4R4 PRKAR1B PRKAR2B PROM2 PRR9 PRRG4 PRRX1 PRSS12 PTGS2 PTPRC PTPRG PTPRK PWWP3B RASGRF2 RASL11A RBBP7 RBL2 RBM47 RBP4 RCAN1 RFPL4B RFX8 RGS4 RNF130 ROS1 RPS27 RRM2B RRP7A RUBCN SANBR SC5D SCD5 SCN2B SEL1L SEMA3A SEMA3D SEMA6D SERPINA12 SERPINB10 SERPINE1 SFRP2 SH3BGRL SHB SHTN1 SIX1 SLC17A8 SLC1A2 SLC1A3 SLC43A2 SLC44A1 SLC44A3 SLC52A3 SLC5A11 SLC5A5 SLC5A6 SLC7A2 SLC9A9 SMARCA1 SMARCA2 SNX3 SPAG6 SPG11 SPIN4 SPP1 SPP2 SQLE SSBP2 STAU2 STC2 STING1 STK26 STPG1 SUCLG2 SUSD1 SV2B SVEP1 SYN1 SYNE2 SYT9 SYTL5 TAF15 TCAF1 TDRD7 TEKT3 TENM2 TEX14 TFIP11 TG TGM3 THSD7A TLR2 TMC5 TMEM163 TMEM192 TMPRSS11B TMT1A TMTC3 TMUB2 TMX4 TNFRSF9 TNN TNNC1 TNS4 TPPP3 TRAPPC3L TRIB1 TTC21B TTC7B TTI1 TUBA4A TWNK TXN TXNDC15 UBA52 UNC45B UNC5C UST VIPR2 VPS35L WAS WDR17 WDR46 WLS XDH XKR9 XKRX ZDHHC15 ZFP36L2 ZNF132 ZNF185
Column: 41598_2020_69619_MOESM5_ESM.xlsx-Sheet1-Unnamed_1
Caption: 0.01 and log ratio > 0.5; the 500 most significant genes in Supplementary Tables **4**  Supplementary information 5

Genes (455): ABCA13 ABCG2 ABLIM1 ACP3 ACSL4 ACSL5 ACTG1 ACTL8 ADAM19 ADAM22 ADAMTS2 ADGRF3 ADGRG2 ADRB2 AFF3 AKAP12 ALDH3A2 ALG2 ALOXE3 ANGPTL4 ANK2 ANKRD6 ANO1 ANO5 ANXA7 APH1B APLF ARHGDIB ARHGEF6 ARMH4 ARPC5 ARRDC3 ASAP2 ASNSD1 ATG4A ATIC ATL1 ATOSA ATP8B2 ATRAID BMX BNC1 BTAF1 BTN1A1 C1R C3 CA13 CACNA2D3 CAPN6 CARD6 CARS1 CASP3 CASP8 CAV2 CBR3 CCDC148 CCDC30 CCDC39 CCDC50 CCDC68 CCL2 CCNG2 CCPG1 CD101 CD164 CD274 CD34 CD59 CDH1 CFAP263 CFAP276 CFAP69 CHAC1 CHST11 CLASP1 CLIC2 CLRN2 CNOT9 COL12A1 COL5A2 COL5A3 COLEC12 COMMD3 COQ5 COX10 CPEB3 CPNE2 CRACDL CREB3L2 CREBL2 CRISPLD2 CSF2 CTSL CYBRD1 CYFIP2 CYP1A1 CYP26A1 CYP51A1 CYTH3 DAAM1 DAB2 DDIT3 DFFA DGKG DHODH DIPK1A DLG1 DNAH11 DNAJC22 DNAJC8 DOC2B DOCK11 DOCK8 DPY19L3 DRC1 DSP DST DTD1 DUSP2 DUSP8 DYNC1I1 DYSF E2F8 ECSCR EDEM2 EEF2 EGF EGLN1 EIF4G2 EIF5A2 ELMOD1 ELOVL2 EMC7 EMP2 ENPP2 ENPP5 EPB41L2 EPHA7 EPHB2 EPHX4 ERCC3 ERGIC2 ERN1 ESRP1 ETV7 EXPH5 F5 FAM111A FAM117B FAM3C FBXO28 FBXO3 FBXO32 FBXO33 FDFT1 FERMT1 FEZ1 FGD4 FGFR1 FGL2 FILIP1 FLI1 FOLH1 FOS FOSB FOXA3 FOXF2 FRMD4B FUCA1 FYN GABARAPL1 GALNT6 GBP6 GFPT2 GFRA3 GM2A GOLPH3L GORASP2 GPD2 GPLD1 GPNMB GTPBP3 HEG1 HERPUD1 HES4 HEY1 HIP1 HK2 HMGCR HNRNPA1 HNRNPUL1 HPSE HSPA1A HSPA5 HUS1 IGFBP7 IKZF2 IL13RA1 IL15RA IL1R1 IL2RA IL33R IL7R ILDR2 IMPDH2 INPP5K ITGB8 JAG1 JAK1 KCNA1 KCNH7 KCNJ15 KCNK1 KCTD4 KDM1B KDM6A KIF27 KIF3C KIFBP KLF3 KLHL24 KRT25 KRT27 KRT5 L3MBTL3 LATS2 LDLR LGALSL LMO2 LOX LRAT LRIG3 LRP2 LY96 LYVE1 MANF MAP2K4 MARCHF3 MAT2B MATN3 MBOAT1 MCF2L2 MCU MDM2 METTL1 MITF MMP1 MMP13 MMP16 MMP3 MMS19 MRAP2 MRPL37 MRPS18B MTMR9 MTUS1 MTUS2 MXI1 MYD88 MYO5B NALF2 NAP1L2 NDRG4 NDUFA8 NDUFAF2 NETO2 NIBAN1 NIPAL2 NIPAL3 NLRP14 NOP16 NPTXR NQO1 NRP1 NSUN7 NTN4 OAS1 OAS2 OCLN OSBPL3 P3H1 PAK2 PALM2AKAP2 PARD6B PCDH18 PCMTD1 PCSK2 PCSK6 PCTP PCYT1B PDE3A PDE4B PDGFRL PDK4 PERP PGBD1 PHACTR2 PIK3AP1 PIP4K2C PIP5K1B PIR PLCG2 PLCL2 PLEK2 PLIN2 PLPPR5 PLS1 PM20D1 PMP22 PMPCA POLR3D POMT2 POU2AF1 PPARG PPL PPM1L PPP3CB PREX2 PRKCH PRKCZ PRLR PROCR PROM1 PSMB6 PSMB9 PSME2 PTGFRN PTGR1 PTGS2 PTX3 PVR RAB29 RAB32 RAB39A RALGAPA2 RASAL2 RBL2 RELL1 RFX3 RGS4 RGS9 RHBDL2 RNASEL RNF125 RNF141 RNF146 RPL7A RPS6KA5 RRAS2 RSL1D1 S100A2 SAXO2 SC5D SCARB2 SCN4B SCN8A SCN9A SCRN1 SEC14L1 SEL1L3 SEMA3A SEMA7A SERPINB5 SESN2 SH3D19 SH3GL3 SH3RF1 SHMT1 SLC1A7 SLC25A19 SLC26A7 SLC27A6 SLC35E1 SLC39A9 SLC3A2 SLC43A2 SLC7A5 SLC8A3 SLC9A1 SLCO5A1 SMARCA2 SMC6 SMOC2 SOD2 SORBS2 SORL1 SPARCL1 SPECC1 SPEF2 SPRYD7 SQLE ST7 ST8SIA1 ST8SIA6 STBD1 STC1 STEAP2 STING1 STK17B STK38 SULT1C4 SUN2 TBC1D1 TBC1D13 TBC1D9 TCP11L1 TDRKH TENM2 TENM4 TEX14 TGFB3 TGM3 THOC6 TMEM245 TMEM40 TMEM59 TMEM62 TMT1A TMTC4 TNFAIP3 TNFSF10 TNN TOM1L1 TRANK1 TRAPPC4 TRHR TRIB3 TRIM27 TRIM63 TRPC3 TRPM7 TRUB1 TTN TUBA1C TXLNB UACA UBASH3B UBE2U UBE3B UCHL1 UCP1 VASH2 VIT VLDLR VRK3 WDR37 WIPI2 XK YRDC ZDHHC7 ZDHHC9 ZEB2 ZFAND2A ZP2 ZYG11A
Column: 41598_2020_69619_MOESM9_ESM.xlsx-Sheet1-Unnamed_1
Caption: 0.01 and log ratio > 0.5; the 500 most significant genes in Supplementary Table **8**  Supplementary information 9

Paper: PMC7391659 (part 1 of 2)
